Paper: PMC9740273
Source: Rummagene, which extracts columns of genes from supplementary tables. Genes are given as human symbols even where the study used another organism, and not in the table's order.

Column: nutrients-14-04968.pdf-5-Gene_Name
Genes (15): THBD MTHFR SLC2A1 IFNG HMGB1 PPARA MPO HSPA4 CRP IL1B CA1 ABCB1 CXCL8 SERPINE1 F3

Column: nutrients-14-04968.pdf-6-Gene_Name
Genes (14): CRP SERPINE1 NOS2 NOS3 IFNG TNF CXCL8 HIF1A AKT1 IL1B IL6 VEGFA HMOX1 ESR1

Column: nutrients-14-04968.pdf-7-ABCB1
Genes (6): ABCB1 HSPA4 CA1 HMGB1 MTHFR SLC2A1
